Paper: PMC6941398
Gene lists read by software from the paper's tables and supplementary files (Rummagene). Names were converted to human gene symbols, whatever the organism studied; row order is not kept.

Column: 12885_2019_Article_6497.nxml--Gene
Caption: In the WES analysis, we detected **1**  Mutations detected both in GCT and AMLASF1ADLG2EDRF1GOLGA8JPCLOPTENRLFTP53YY2
Genes (9): DLG2 PTEN GOLGA8J YY2 RLF ASF1A EDRF1 PCLO TP53
